Gene lists read by software from the paper's tables and supplementary files (Rummagene). Names were converted to human gene symbols, whatever the organism studied; row order is not kept.

Genes (5): TP53 KRAS ATM FBXW7 FGFR2
Column: 41698_2024_704_MOESM1_ESM.pdf-3-PTEN

Genes (8): TP53 RB1 JAK3 EGFR APC JAK2 KRAS STK11
Column: 41698_2024_704_MOESM1_ESM.pdf-4-Unnamed_1

Genes (13): TP53 MSH6 FGFR2 ERBB4 BRAF KRAS GNAS PIK3CA ATM CTNNB1 SMAD4 NRAS STK11
Column: 41698_2024_704_MOESM1_ESM.pdf-6-Unnamed_1

Genes (12): APC ERBB2 RB1 STK11 TP53 PTEN FGFR3 HRAS PIK3CA CDKN2A KRAS SMAD4
Column: 41698_2024_704_MOESM1_ESM.pdf-7-Unnamed_1

Genes (7): ATM FLT3 STK11 KRAS TP53 KDR CDKN2A
Column: 41698_2024_704_MOESM1_ESM.pdf-8-ns

Genes (10): KIT KRAS PIK3CA PTEN MAP2K1 TP53 FLT3 RET FBXW7 ERBB2
Column: 41698_2024_704_MOESM1_ESM.pdf-9-Unnamed_0

Genes (6): EGFR TSC2 PIK3CA KRAS FGFR1 TP53
Column: 41698_2024_704_MOESM1_ESM.pdf-13-TP53

Genes (5): TP53 KDR PIK3CA IDH1 KRAS
Column: 41698_2024_704_MOESM1_ESM.pdf-14-ERBB2

Genes (17): JAK2 SMAD4 FGFR3 GNAS BRAF MSH6 ATM CDKN2A MET STK11 ERBB4 FGFR2 KRAS PTEN TP53 CTNNB1 PIK3CA
Column: 41698_2024_704_MOESM1_ESM.pdf-23-Unnamed_1

Genes (14): PTEN RB1 FBXW7 FGFR3 PIK3CA KRAS ATM VHL CDKN2A FLT3 STK11 ERBB2 TP53 ABL1
Column: 41698_2024_704_MOESM1_ESM.pdf-24-TP53

Paper: PMC11486993
